Gene lists read by software from the paper's tables and supplementary files (Rummagene). Names were converted to human gene symbols, whatever the organism studied; row order is not kept.

Genes (8): DOCK1 GAS6 PTK2 CRK MERTK MAPK1 AXL MAPK3
Column: v1.xml-Table_2-Gene

Paper: PMC13522453
